Paper: PMC9700266
Source: Rummagene, which extracts columns of genes from supplementary tables. Genes are given as human symbols even where the study used another organism, and not in the table's order.

Column: mmc1.docx-0-Gene_Symbol
Caption: Supplementary Materials and Methods
Genes (25): COMT, SLC28A3, ABCC8, VKORC1, CHST11, ABCB11, SULT1E1, ABCC6, ABCC1, ABCG1, GSTM3, CYP3A5, PNMT, SLCO1B1, NR1I3, UGT1A6, ABCC5, CHST10, FMO3, PPARD, CYP3A4, SLC7A8, CHST1, GSTA4, SPG7
